Paper: PMC9399107 (part 3 of 9)
Source: Rummagene, which extracts columns of genes from supplementary tables. Genes are given as human symbols even where the study used another organism, and not in the table's order.

Column: 41467_2022_32627_MOESM6_ESM.xlsx-12_stromal_subsets-gene_name_Fib_2
Caption: PCA, UMAP, and Leiden clustering independently for further analysis. For these analyses, the first **3**  Supplementary Data 3
Genes (489): ABI3BP ACSL4 ADAM19 ADAMTSL1 ADGRE5 ADGRL3 ADH5 AEBP1 AGT AKR1B1 AKR7A2 ALCAM ALDH1A3 ALDH2 ALKAL2 ALKBH7 ANKRD35 ANTXR2 ANXA5 ANXA6 AOPEP APLP2 APOD APOL4 ARHGAP6 ASB13 ATP1B1 ATP6AP2 ATRAID BDH2 BMP2 BMP4 BMP5 BSG BTF3 BTG2 C12orf57 C1R C1S C1orf21 C2 C3 C4A C4B CALD1 CAMK4 CAPZB CCL11 CCNI CD302 CD44 CD63 CDC50A CDH11 CEBPB CEBPD CFD CFH CHCHD10 CHIC2 CHST11 CIBAR1 CIRBP CITED2 CLEC11A CLIP3 CLMP CLSTN2 CNBP CNIH1 CNN2 CNRIP1 CNTFR COL1A1 COL1A2 COL3A1 COL4A5 COL4A6 COL5A1 COL5A2 COL6A1 COL6A2 COL6A3 COLEC12 COXFA4 CPED1 CPM CPQ CREB3L1 CRISPLD2 CRTAP CST3 CSTPP1 CTSB CTSF CTSK CXCL12 CXCL14 CXCR4 CYBRD1 CYGB CYP1B1 DACT1 DCN DDHD1 DEFB1 DENND2B DKK3 DMKN DNAJB1 DPT DSE DST DUSP1 EBPL ECHDC2 ECM1 EDIL3 EDNRB EEF1A1 EEF1B2 EEF1D EEF1G EEF2 EFEMP2 EGFR EGR1 EIF3E EIF3F EIF3H EIF3L EIF4A2 EIF4B EMID1 EMILIN1 EMP2 ENHO ENPP2 EPB41L2 ERBB2 ERGIC3 ERP29 ETS2 ETV1 F2R F2RL2 F3 FAH FAM89A FAU FBLN1 FBLN5 FBLN7 FBXO21 FGF9 FGFR4 FHL1 FHL2 FILIP1L FIP1L1 FKBP10 FKBP7 FOS FOSB FOXF1 FOXF2 FOXO3 FRZB FXYD1 GADD45G GAS7 GATM GCLC GDE1 GDI2 GEM GFRA1 GLT8D2 GLUL GPC1 GPC6 GPSM3 GPX3 GRN H1-0 HAAO HACD4 HAPLN1 HAS2 HIPK2 HMGN2 HNRNPA1 HOXA3 HPCAL1 HSD17B2 HSPA1A HSPA1B HTRA1 IER2 IFNGR2 IGFBP5 IL6R IMPDH2 INSC IRAG1 ISCU ISLR ITGA11 ITM2C JUN JUNB KCTD9 KREMEN1 KRT18 KRT8 LAMA4 LAMB1 LAPTM4A LCP2 LGALS1 LGALS3 LGALS3BP LHFPL6 LIMCH1 LIMS1 LRP1 LRP4 LRPAP1 LRRN4CL LSP1 LTBP2 LTBP4 LY6H MACROD2 MAFB MAMDC2 MBOAT1 MCTP2 MFAP4 MGAT5 MGLL MMP14 MMP19 MMP2 MRPS6 MSC MT1E MT1M MT2A MXRA5 MXRA8 NACA NBL1 NCAM1 NDFIP1 NDN NEGR1 NENF NFIC NID1 NNMT NPM1 NR3C1 NRG1 NSG1 NUDT4 NUPR1 OAF OAT OBSCN OLFML3 OLR1 OSBPL1A PALLD PAPPA PBXIP1 PCDH18 PCOLCE PCSK6 PDE4DIP PDGFD PDGFRA PDLIM1 PDLIM4 PDPN PDZRN3 PEBP1 PERP PFDN5 PGA3 PGM1 PHF14 PIK3R1 PITX1 PKIG PLAAT4 PLAC9 PLAT PLAU PLBD1 PLD3 PLEKHA5 PLP2 PLPP3 PLTP PLXDC1 PMP22 PODN POSTN PPIB PPP1CC PPP1R14A PPT1 PRDX2 PRDX6 PRICKLE2 PRKG1 PRNP PROCR PROM1 PRR16 PRSS2 PSAP PTCH1 PTGDR2 PTGDS PTGER2 PTGIS PTGS1 PTPDC1 PTPN9 PTPRE PTPRT RAB34 RAB7A RACK1 RARRES2 RBBP7 RBP1 RBP4 RBPMS RCSD1 RGS10 RGS17 RGS2 RHOBTB3 RNASE4 RORA RPL10 RPL10A RPL11 RPL12 RPL13 RPL13A RPL14 RPL15 RPL17 RPL18 RPL18A RPL19 RPL21 RPL22 RPL23A RPL24 RPL26 RPL28 RPL29 RPL3 RPL30 RPL32 RPL34 RPL35 RPL35A RPL37A RPL4 RPL41 RPL5 RPL6 RPL7 RPL7A RPL8 RPL9 RPLP0 RPLP1 RPS11 RPS12 RPS13 RPS14 RPS15 RPS15A RPS16 RPS18 RPS2 RPS23 RPS24 RPS25 RPS27 RPS27A RPS3 RPS3A RPS4X RPS4Y1 RPS5 RPS6 RPS6KA5 RPS7 RPS8 RPS9 RPSA RSL24D1 RUNX1 S100A13 SARAF SAT1 SCPEP1 SCUBE2 SDC2 SDC4 SDK1 SELENOP SEMA4D SERPINF1 SERPING1 SFRP1 SGCE SLC25A6 SLC66A3 SLC9A9 SMDT1 SMIM3 SMPDL3A SMS SNAI2 SNTB1 SOD2 SOD3 SOX6 SPON1 SPON2 SQOR SRPX2 SSBP2 SSPN SSR2 STXBP6 SVIL SYPL1 TBCA TCF21 TENT5A TFPI TGFBI THBD TMED4 TMEM100 TMEM119 TMEM176A TMEM176B TMEM204 TMEM59 TMEM98 TOMM7 TOX TP53I13 TPM2 TPT1 TRPA1 TSC22D3 TSHZ2 TSLP TSPAN12 TSPAN4 TTC3 TUSC3 TXNDC17 TXNIP UBC VCAN VSTM2A WDR41 WFS1 WLS WNT4 WNT5A YWHAQ ZBTB20 ZFP36 ZFP36L1 ZFP36L2

Column: 41467_2022_32627_MOESM6_ESM.xlsx-12_stromal_subsets-gene_name_Fib_3
Caption: PCA, UMAP, and Leiden clustering independently for further analysis. For these analyses, the first **3**  Supplementary Data 3
Genes (381): ABCA1 ABCA10 ABCA6 ABCA8 ABHD5 ACADL ACVR1C ADAM19 ADAM28 ADAMTS13 ADAMTS14 ADAMTSL1 ADM AFF3 AGBL1 AGBL4 AHI1 AKNAD1 AMPD3 ANGPTL4 AP3B2 APOD APOE ARC ATF3 ATP8A2 BAIAP3 BBS5 BEST1 BLNK BMP2 BMP4 BRD2 BTG1 BTG2 C11orf96 C1QL1 C21orf58 C2orf72 C5orf34 C6orf141 CACNA1G CALCB CALD1 CAPN8 CATSPERG CCL11 CCL2 CCL4 CCN1 CCN2 CCNL1 CD37 CDC20B CDKN1C CEBPB CEBPD CFAP43 CFAP91 CFAP96 CFD CITED1 CITED2 CMYA5 CNTFR COBL COL1A1 COL27A1 COL3A1 COL4A5 COL4A6 COL5A1 COL6A1 COL6A2 COMP CPA3 CPM CRISPLD2 CSKMT CXCL1 CXCL14 CXCR4 CYP4F12 DCN DDIT4 DDX5 DENND2B DISP3 DLG2 DLL1 DMKN DNAAF8 DNAJB1 DOCK5 DPT DUSP1 ECHDC2 EDA EFHC1 EGR1 EIF1 EIF4A1 EMILIN1 ENHO EPB41L5 ESRRG F3 FAM53C FGF17 FGF9 FHOD3 FOS FOSB FOXJ1 FREM1 FSIP1 FTH1 FTL FUS GADD45B GADD45G GARIN4 GATM GDF15 GDNF GEM GFPT2 GHRL GLUD1 GNB3 GOLGA8A GOLGA8B GP5 H2AC13 H2AC14 H2AX H2BC18 H2BC21 H2BC3 H3-3B H3C1 H3C10 H3C13 H4C1 H4C15 H4C2 H4C8 HAP1 HAS2 HCAR2 HEXIM1 HFM1 HOXA6 HSD17B2 HSP90AA1 HSPA1A HSPA1B HYDIN ID2 ID3 IER2 IER3 IER5 IER5L IFNG IFRD1 IGFBP5 IL1RAPL1 IL33R INSC INTS6 IQCN IRF4 IRF8 ITGA10 ITGA11 JCHAIN JUN JUNB KCNA1 KCNMB2 KIF14 KLF4 KLF5 KRABD2 L2HGDH LAG3 LAMA1 LEKR1 LIPF LONRF3 LRP1 LRP1B LRP4 LSMEM1 LSP1 LTBP4 LTK LUC7L3 LY6H MAB21L1 MACROD2 MAFB MALRD1 MAPK10 MAT2A MCL1 MCOLN3 MCTP2 MFAP4 MFSD2A MMP17 MMP19 MMP2 MNMIP1 MT-ATP6 MT-ATP8 MT-CO1 MT-CO2 MT-CO3 MT-CYB MT-ND1 MT-ND2 MT-ND3 MT-ND4 MT-ND4L MT-ND5 MT-ND6 MT1A MT1E MT1G MT2A MUC6 MYLIP MYO7A NABP1 NANOS1 NDST4 NFKBIA NFKBIZ NKG7 NOVA1 NPPC NPY NRG1 NSG1 OBSCN OXER1 PAPPA PAPPA2 PCDH11Y PCSK6 PDE3B PDE7B PDGFRA PDK4 PDPN PEG10 PGA3 PGA5 PGC PHKA1 PJVK PLAGL1 PLAT PLEKHH2 PLK2 PNISR PNPLA7 POLG2 POLR2A POSTN PPM1N PPP1R10 PPP1R15A PRKG1 PROM1 PRSS2 PTCH1 PTCH2 PTGDS PTGER4 PTGS2 PTPRT PXT1 RARRES2 RASD1 RASL11A RBBP6 RBM39 RBP4 RCSD1 RDH10 RGS10 RGS2 RGS6 RHOB RIC3 RIPOR3 RND3 RPL39 RSRP1 S100B SAT1 SCNN1D SDR42E2 SEMA4A SEMA4D SERPINE1 SH3PXD2B SLC19A2 SLC1A3 SLC2A3 SLC35F3 SLC38A2 SLC9A9 SMYD4 SOCS1 SOD2 SOX4 SOX6 SOX9 SPATA6L SPIDR SPMAP2L SPON2 SQSTM1 SRSF5 SRSF7 STK33 STK35 TAF4B TAS2R4 TCF21 TENM1 TFF2 THBS1 THRB THSD8 TMEM107 TMEM176A TMEM176B TMEM200C TNFAIP6 TNFRSF10D TNFSF14 TNIK TNNT3 TOB1 TRA2A TRIM73 TRO TRPA1 TSC22D3 TSHZ2 TSNAXIP1 TSPOAP1 TSPYL2 TTC21A TUBA1A TULP2 UBC UBE2S ULBP1 UNC80 UTY VSTM2A WDR27 WDR35 WNT4 WSB1 ZCWPW1 ZFP36 ZFP36L1 ZFP36L2 ZMAT4 ZNF302 ZNF425 ZNF497 ZNF552 ZNF726

Column: 41467_2022_32627_MOESM6_ESM.xlsx-12_stromal_subsets-gene_name_Fib_4
Caption: PCA, UMAP, and Leiden clustering independently for further analysis. For these analyses, the first **3**  Supplementary Data 3
Genes (486): ABCA1 ABCA10 ABCA6 ABCA8 ABCA9 ABHD5 ABI3BP ACP5 ADAM28 ADAM33 ADAMTS1 ADAMTSL1 ADAMTSL3 ADAMTSL4 ADD3 ADGRL2 ADH1B ADH5 ADM AEBP1 AKAP12 AKR1B1 ALDH1A1 ALDH1A3 ALDH2 ANGPTL2 ANK2 ANKRD35 ANTXR2 ANXA5 APCDD1 APOC1 APOD APOE ARHGAP10 ARHGAP20 ARHGAP24 ARID5B ATRAID AZI2 BARX1 BASP1 BDH2 BEX3 BLVRB BMP4 BTG2 C11orf96 C12orf57 C16orf89 C1R C1RL C1S C1orf21 C3 C7 CCDC102B CCDC80 CCL11 CCL2 CCN1 CCN2 CCNI CCS CD302 CD44 CD63 CD68 CD99 CDH11 CEBPB CEBPD CELF2 CFD CFH CHL1 CILP CIRBP CLEC11A CLEC2B CLMP CNBP CNTN4 COL14A1 COL15A1 COL16A1 COL1A1 COL1A2 COL3A1 COL5A1 COL5A2 COL6A1 COL6A2 COL6A3 COL6A5 COLEC11 COLEC12 COX7C COXFA4 CPQ CREG1 CRISPLD2 CRTAP CRYBG3 CSF1 CST3 CTSC CTSF CTSK CTSL CUTC CXCL1 CXCL12 CXCL14 CYBRD1 CYGB DCN DDR2 DKK3 DNAJB1 DPT DST DTWD1 DUSP1 ECHDC2 ECM1 EDIL3 EEF1A1 EEF1D EEF1G EFEMP1 EFEMP2 EGFR EGR1 EIF3E EIF3F ELN EMID1 EMILIN1 EMP2 EMP3 EPB41L2 EPHA7 EPHX1 ERRFI1 ESD F10 FAIM2 FAM13A FAM162A FAU FBLN1 FBLN5 FBN1 FCGRT FGF10 FGF7 FGFR2 FGFR4 FHL1 FHL2 FIBIN FILIP1L FLT3LG FMO2 FMOD FN1 FOS FOSB FSTL1 FTH1 FTL FUCA2 FXYD1 GABARAP GEM GFRA1 GGT5 GLT8D2 GLUL GNPTG GPC6 GPNMB GPX3 GPX4 GRK5 GSN GSTM2 GSTM3 GSTM5 GULP1 H2AJ HAAO HAPLN1 HAS2 HDDC2 HEBP1 HMGN2 HNMT HNRNPA1 HSBP1 HSD11B1 HSPA1A HSPB6 HTRA3 IAH1 IFI27L2 IGF1 IGFBP3 IGFBP5 IGFBP6 IL15RA IL6ST ISCU ISLR ITGB8 ITM2C JUN KAZN KITLG KLF4 LAMA2 LAPTM4A LARP6 LGALS3 LGALS3BP LHFPL6 LIPF LOX LOXL1 LPAR1 LRP1 LRRN4CL LSAMP LSP1 LTBP2 LTBP4 LUM MACC1 MAFB MAMDC2 MAML2 MAPK10 MATN2 MBP MDK MFAP4 MGST1 MMP19 MMP2 MMP23B MOXD1 MRC2 MT-ND3 MT-ND4 MUSK MXRA5 MXRA8 MYC MYOC NAALADL2 NBL1 NDN NDRG2 NEGR1 NENF NEXN NFIA NFIC NFIX NFKBIZ NID1 NNMT NOP53 NPC2 NR2F1 NUCKS1 NUPR1 OAF OGN OLFML1 OLFML3 OMG P2RY14 P4HA2 PAMR1 PAPPA PBX1 PCDH18 PCOLCE PDE1A PDGFRA PDK4 PDLIM3 PDPN PEBP1 PFDN5 PGA3 PGC PGRMC1 PHLDA1 PID1 PITX1 PLAAT4 PLAC9 PLAGL1 PLBD1 PLEKHA5 PLEKHA6 PLEKHH2 PLOD2 PLPP3 PLTP PLXDC2 PMP22 PNISR PODN PPIB PRDX5 PRICKLE2 PRKAR2B PRNP PROCR PRR16 PSAP PTGDS PTGER2 PTGER4 PTGES PTGS1 PTGS2 PTN PTPRS PXK QSOX1 RAB34 RARRES2 RBP1 RDH10 RGMA RGS10 RGS2 RHOBTB3 RNASE4 RND3 RPL10 RPL10A RPL11 RPL12 RPL13 RPL13A RPL14 RPL17 RPL18 RPL18A RPL19 RPL21 RPL22 RPL23A RPL24 RPL26 RPL27A RPL28 RPL29 RPL3 RPL30 RPL32 RPL34 RPL35A RPL36 RPL37 RPL39 RPL4 RPL5 RPL6 RPL7 RPL7A RPL9 RPLP0 RPLP1 RPLP2 RPS11 RPS12 RPS13 RPS14 RPS15 RPS15A RPS16 RPS18 RPS19 RPS2 RPS20 RPS23 RPS24 RPS25 RPS27 RPS27A RPS3A RPS4X RPS4Y1 RPS6 RPS7 RPS8 RPS9 RPSA RSPO3 S100A6 SAMD11 SAMHD1 SAT1 SAT2 SCARA5 SCARB2 SCPEP1 SDC2 SEC62 SELENOM SELENOP SEMA3D SERPINE2 SERPINF1 SERPING1 SFRP1 SFRP2 SGCD SGCE SH3D19 SH3PXD2B SLC9A9 SLIT2 SMIM3 SMPDL3A SNRPD2 SOD2 SOD3 SPATA6 SPON1 SPON2 SRPX SSBP2 SSC5D SSPN SSR2 STEAP1 SVEP1 TCF21 TCTN1 TFPI TFPI2 TGFBR3 THBS1 TIMP2 TIMP3 TMEM100 TMEM119 TMEM150C TMEM176A TMEM176B TMEM35B TMEM59 TMEM98 TMSB4X TMT1A TNFAIP6 TNXB TOMM7 TPCN1 TPST1 TPT1 TSC22D3 TSPAN2 TSPAN4 TXNIP UBA52 UNC5C VCAM1 VCAN WNT2B ZBTB16 ZEB2 ZFHX4 ZFP36 ZFP36L1 ZFP36L2 ZNF106 ZNF385A

Column: 41467_2022_32627_MOESM6_ESM.xlsx-12_stromal_subsets-gene_name_Fib_5
Caption: PCA, UMAP, and Leiden clustering independently for further analysis. For these analyses, the first **3**  Supplementary Data 3
Genes (496): ABCA10 ABCA6 ABCA8 ABI3BP ABLIM1 ACTG1 ADAM33 ADAMTS2 ADAMTSL3 ADAMTSL4 ADD3 ADGRD1 ADH1B ADH5 ADI1 AEBP1 AGTR1 AHNAK AHNAK2 AK1 AKAP12 AKR1A1 AKR1C1 AKR1C2 AKR1C3 ALDH1A1 ALDH2 ANG ANGPTL2 ANK2 ANKRD35 ANXA1 ANXA11 ANXA2 ANXA4 ANXA5 ANXA7 AOX1 AP3S1 APBB1IP APOD APP ARAP1 ARHGAP10 ARL1 ARL6IP5 ASPH ASPN ATP6AP2 ATP6V0E1 ATRAID BAG2 BCAT1 BDH2 BIN1 BLVRB BST1 C12orf75 C16orf89 C1QTNF3 C1R C1S C3 CA12 CAB39L CACYBP CADM3 CALU CAPG CAPN2 CAST CBR1 CBR3 CCDC80 CCN5 CCPG1 CD151 CD164 CD248 CD34 CD55 CD63 CD68 CD99 CDKN2C CELF2 CERCAM CES1 CFB CFD CFH CHID1 CHPT1 CHRDL1 CILP CKAP4 CKB CLEC11A CLEC3B CLTB CLU CMTM3 CNTN4 COL12A1 COL14A1 COL16A1 COL1A1 COL1A2 COL6A1 COL6A2 COL6A3 COL8A1 CPE CPQ CPVL CPZ CRABP2 CREB3L1 CREB5 CREG1 CRTAP CRYAB CRYL1 CST3 CSTB CTSA CTSD CTSF CTSK CUTC CXCL12 CYB5A CYB5R3 CYBA CYBRD1 CYP27A1 CYP4B1 DAB2 DBN1 DCLK1 DCN DDAH2 DDOST DDR2 DNM1 DPP7 DPT DSE DST EBF1 ECM1 ECM2 EEA1 EFEMP1 EFEMP2 EGFR EID1 ELN EML1 EMP3 EPB41L2 EPHX1 ERGIC1 ERP29 ESD F10 FAIM2 FAM114A1 FAM180A FAM180B FBLN1 FBLN2 FBLN5 FBN1 FCGRT FEZ1 FGF7 FGFR1 FGL2 FHL1 FIBIN FKBP10 FKBP5 FKBP7 FKBP8 FKBP9 FLRT2 FMOD FN1 FOXP2 FSTL1 FTH1 FTL FUCA1 FUCA2 FXYD1 GAA GABARAP GALNT11 GALNT15 GAS1 GAS7 GFPT2 GFRA1 GLG1 GLIPR2 GLMP GLT8D1 GLT8D2 GLUL GNPTG GPC6 GPNMB GPX3 GPX4 GPX8 GRIK1 GRN GSN GSTM2 GSTM3 GSTM5 GSTP1 GUSB H2AJ HCFC1R1 HEBP1 HEXA HEXB HIGD1A HSD11B1 HSD3B7 HSPB6 HSPB8 HTRA1 HTRA3 IFI27L2 IGF1 IGFBP5 IGFBP6 IGSF10 IL16 IL18 IL33 ISLR ITGA11 ITGB1BP1 ITGB5 ITGBL1 ITM2A ITM2B KRT24 LAMA2 LAMB2 LAMP1 LAMP2 LAPTM4A LARP6 LDAF1 LEPR LGALS1 LGALS3 LGALS3BP LHFPL6 LIMA1 LOXL1 LPAR1 LRP1 LRPAP1 LRRC2 LRRN4CL LSAMP LSP1 LTBP3 LTBP4 LUM LY6E MAP1A MCUB MEDAG MESD MFAP2 MFAP4 MFAP5 MFGE8 MGP MGST1 MGST3 MITF MMP2 MMP23B MPZL1 MRC2 MRGPRF MTCH1 MXRA8 MYDGF MYOC NAAA NDN NEGR1 NENF NFIA NFIC NFIX NIBAN1 NPC2 NPR1 NR2F1 NT5E NUCB1 NUCB2 NUPR1 OAF OAT OAZ1 OGN OLFML1 OLFML3 OMD OS9 OSR2 P2RX2 P3H3 P4HA1 P4HA2 PALM PAM PAMR1 PBX1 PCBD1 PCDH7 PCDHGC3 PCOLCE PCOLCE2 PCYOX1 PDGFRA PDGFRL PDIA3 PEBP1 PERP PGRMC1 PGRMC2 PHGDH PI16 PID1 PIGT PIK3R1 PKM PLAC9 PLBD1 PLBD2 PLD3 PLEKHF1 PLP2 PLSCR4 PLTP PLXDC2 PMM1 PMP22 PODN POGLUT3 PPDPF PPIB PPIC PPL PRDX1 PRDX4 PRELP PRNP PROCR PRRX1 PRSS23 PSAP PTGES PTGIS PTHLH PTN QSOX1 RAB32 RAB34 RAB8B RARRES1 RARRES2 RCN3 RECK RERG REXO2 RGMA RHOBTB3 RNASE4 RNASET2 RNF146 RNH1 ROBO3 RSPO3 RTL8C RTN3 RTN4 S100A10 S100A11 S100A13 S100A4 S100A6 SCARA3 SCARA5 SCP2 SCPEP1 SDCBP SDF4 SELENBP1 SELENOP SEMA3B SEMA3C SEMA3E SERF2 SERPINA3 SERPINE2 SERPINF1 SERPING1 SESTD1 SFRP1 SFRP2 SFRP4 SH3BGRL3 SH3BP5 SH3D19 SH3PXD2B SHISA3 SLC29A1 SLC37A3 SLIT2 SLIT3 SLPI SMIM14 SMOC2 SNX2 SNX9 SOD1 SOD3 SPON2 SRI SRPX SSC5D SSPN SSR3 SSR4 STEAP1 SULF1 SULT1A1 SVEP1 SYNE1 TCF21 TENT5A TFPI TGFBR3 THBS2 THBS3 THY1 TIMP1 TIMP2 TIMP3 TMBIM1 TMED3 TMED4 TMEM106C TMEM14A TMEM176A TMEM176B TMEM59 TMEM9 TMEM98 TMT1A TNXB TPM1 TPP1 TPPP3 TPST1 TSPAN4 TSPAN8 TSPO TUBB TWIST2 TXNIP UAP1 UCHL1 UGDH USP53 VAT1 VCAN VEGFD WIF1 WNT2B XPNPEP2 ZBTB16 ZNF385A

Column: 41467_2022_32627_MOESM6_ESM.xlsx-12_stromal_subsets-gene_name_Myofibroblasts
Caption: PCA, UMAP, and Leiden clustering independently for further analysis. For these analyses, the first **3**  Supplementary Data 3
Genes (488): A2M ABCA1 ACADVL ACTA2 ACTB ACTG2 ACTN1 ADAM19 ADAM28 ADAM33 ADAMTS6 ADGRL3 ADM ADSS2 AEBP1 AFF3 AGAP1 AGT AHCYL1 AHI1 AKAP12 AKAP9 AKR7A2 ALDH1B1 ALDH3A2 ANGPT1 ANGPTL6 ANTXR1 ANXA6 AOC3 AOPEP APCDD1 APLP2 APOE ARHGAP10 ARHGAP28 ARHGAP6 ARHGEF25 ARMC8 ASB2 ATL2 ATOSA ATP2A2 ATP2B4 ATP5MJ BAG2 BARX1 BDKRB2 BMPR1A BOC BSG C14orf132 C1R C1S C5orf24 C8orf34 CALCOCO2 CALD1 CALU CAP1 CAVIN3 CBR1 CBX6 CCDC107 CCN2 CCNL2 CD151 CD44 CD55 CD81 CD9 CD99 CDC42BPA CDH6 CEP85L CERCAM CES1 CFD CFH CFL2 CH25H CHL1 CHPF CIB1 CKB CLDN23 CLIP4 CLMP CMIP CNN1 CNTN4 COL16A1 COL1A1 COL1A2 COL23A1 COL3A1 COL4A1 COL4A2 COL5A2 COL6A1 COL6A2 COL6A3 CORO1C COX6A1 COX7A1 COXFA4 CPED1 CPQ CRELD1 CRISPLD2 CRYAB CSRP1 CST2 CST3 CTDSPL CTSB CTSC CXCL14 DACT3 DBN1 DCHS1 DCN DDR2 DDX17 DENND2B DES DIO2 DIPK1A DIPK2A DIXDC1 DMD DNAJC1 DNAJC15 DNAJC3 DSEL DST DSTN DTNA DTX3 ECHDC2 EDIL3 EDNRB EFEMP1 EFEMP2 EHBP1L1 EMID1 EMILIN1 ENAH ENC1 ENPP2 ERLEC1 FAM114A1 FAM20C FAM229B FAT1 FAT4 FBLN1 FBN1 FBN2 FBXL22 FERMT2 FHL1 FILIP1L FLNA FLNC FMNL2 FMO3 FN1 FNBP1 FOXF1 FOXF2 FST FSTL3 FUT8 FXYD1 GAS6 GBE1 GFRA1 GLG1 GLIPR1 GNG2 GNG7 GPM6B GPRC5A GRN GSN GSTM3 GTF3C1 HEPH HHIP HIF1A HMG20B HMGB1 HP1BP3 HSD17B6 HSPB1 HTRA1 IFI27L2 IFI35 IFT81 IGFBP3 IGFBP5 ILK INTU IRAG1 IRS1 ITGA1 ITGA2 ITGA5 ITGA8 ITGA9 ITGAV ITGB1 ITM2C ITPR1 JAM3 JCHAIN KANK1 KANK2 KCNH2 KCNMB1 KIAA1755 KIF13B KLHL42 LAMA2 LAMA4 LAMB1 LAMC1 LAMP1 LDLRAD4 LGALS1 LGALS3BP LMCD1 LMO4 LMOD1 LONP2 LPP LRP1 LRP10 LRP6 LTBP1 LTBP3 LTBP4 LUC7L3 LUM MACC1 MACF1 MACROD2 MAMDC2 MAN1A1 MAN2A1 MAOB MAP1A MAP1B MAPK10 MCAM ME1 MFAP2 MFAP4 MFAP5 MFGE8 MGST1 MICAL2 MICAL3 MICOS13 MINDY2 MLXIP MMP2 MMP23B MRGPRF MSRB3 MT-ATP6 MT-ATP8 MT-CO1 MT-CO2 MT-CO3 MT-CYB MT-ND1 MT-ND2 MT-ND3 MT-ND4 MT-ND4L MT-ND5 MT-ND6 MTCL1 MXRA8 MYADM MYEF2 MYH11 MYH9 MYL6 MYL9 MYLK MYOCD N4BP2L2 NAV1 NBL1 NDN NDUFB2 NDUFB9 NDUFS5 NEGR1 NELL1 NEO1 NEXN NFE2L2 NFIC NID1 NOS1AP NPNT NPTN NRP2 NTN1 NUMA1 NUPR1 OSBPL10 OSBPL6 OSR1 OTULINL P2RY14 PALLD PARK7 PARVA PBXIP1 PCDH18 PCDH7 PCSK7 PDGFC PDIA3 PDIA5 PDLIM3 PDLIM4 PDLIM5 PDLIM7 PFKP PFN1 PGM5 PHACTR2 PHF14 PHLDA3 PHLDB2 PIGT PITX1 PKD1 PLAGL1 PLEKHA5 PLEKHO1 PLN PLPP1 PLXDC2 PODN POSTN PPDPF PPFIA2 PPIB PPP1R12A PPP1R12B PPP1R14A PREB PRKAG2 PRKAR2B PRKG1 PRNP PROM1 PRUNE2 PSD3 PTCH1 PTGDR2 PTGS1 PTN PTS QSOX1 RAB23 RAB31 RALGPS2 RBPJ RBPMS RCAN2 RCN1 RCSD1 REV3L RGS10 RGS2 RGS5 RGS9 RHOBTB3 RIMS1 ROBO2 RRBP1 RTF1 RTN4 S100A4 S100A6 SAMD11 SBDS SCARA3 SCARB2 SCPEP1 SDC2 SELENOM SEMA3A SEMA3C SEMA3D SEMA4D SERPINE2 SERPINF1 SERPING1 SGCB SGCD SH3BGRL SH3PXD2A SIRAL2 SLC25A27 SLC35E2B SLC6A6 SLC8A1 SLC9A9 SLFN13 SLMAP SMOC2 SMTN SNCAIP SNRNP70 SON SORBS1 SORT1 SOSTDC1 SPARCL1 SPEG SPOCD1 SPON1 SSC5D STAT5B STOX1 SVIL SYNPO2 SYTL2 TAGLN TBX2 TBX3 TBXAS1 TCEAL1 TCEAL3 TCEAL4 TCF21 TEAD1 TEAD3 TGFB1I1 TGFBI TGFBR1 TGFBR3 TGM2 THSD4 TIMP2 TLE4 TLN1 TLN2 TMED4 TMEM158 TMEM176A TMEM176B TMOD1 TMT1A TPM1 TPM2 TRAF5 TRERF1 TRIO TRPA1 TRPC6 TSPAN15 TSPAN2 TTLL7 TUBA1A TUBB6 UNC5C UQCR11 UQCRQ UTRN VCAN VCL WFDC1 WFDC2 WLS ZEB2 ZNF536 ZRANB2 ZYX

Column: 41467_2022_32627_MOESM6_ESM.xlsx-12_stromal_subsets-gene_name_SMC_1
Caption: PCA, UMAP, and Leiden clustering independently for further analysis. For these analyses, the first **3**  Supplementary Data 3
Genes (489): ABCC9 ACAN ACTA2 ACTB ACTN1 ADAMTS1 ADAMTS4 ADAMTS9 ADAP2 ADCY3 ADGRA2 ADGRF5 ADIRF ADISSP AFAP1L2 AKAP12 ALDOA ANAPC11 ANGPT1 ANGPT2 ANKRD10 ANO1 ANTXR1 ANXA11 ANXA6 AP2M1 ARHGAP1 ARHGAP10 ARHGAP15 ARHGAP17 ARHGAP26 ARHGDIB ARHGEF17 ARHGEF7 ARID5A ARID5B ARPC2 ARPC3 ARPC5 ASAH1 ASPN ATP1B2 ATP1B3 ATP2B4 ATP5F1B ATP5F1C ATP5MC2 ATP5MC3 ATP5MF ATP5MK ATP5PB ATP5PD ATP6V0B ATP6V0D1 ATP6V1G1 AXL B2M B3GNT2 B4GALT3 BGN BMP1 BNIP3L BTG3 C11orf96 C12orf57 C1QTNF1 CACNA1H CALD1 CALHM2 CALM2 CALM3 CALU CAMK2N1 CAP1 CAV2 CAVIN3 CBR1 CCDC102B CCDC107 CCDC3 CCND2 CCR10 CCT5 CD248 CD276 CD36 CD44 CDC42EP1 CDH6 CENPP CFL1 CHCHD10 CHCHD2 CHMP1B CHN1 CLIC1 CLMN CNN3 COBLL1 COL14A1 COL18A1 COL1A1 COL1A2 COL3A1 COL4A1 COL4A2 COL5A2 COL5A3 CORO1B COX4I2 COX6A1 COX6B1 COX6C COX7A2 COX7B COX8A COXFA4L2 CPE CREM CRIP1 CRISPLD2 CRTAP CRYAB CSPG4 CSRP1 CSRP2 CUTA CYB5R3 CYC1 CYCS CYSTM1 DAAM2 DBNDD2 DKK3 DMD DRAP1 DSTN DUSP14 EBF1 ECM2 EDNRA EFHD1 EGFL6 EGFLAM EHD2 EIF4A3 EIF5A ENPEP EPAS1 EPB41L1 EPHA3 EPS8 FAM13C FAM162B FAT1 FBLIM1 FBXO32 FDFT1 FHL5 FILIP1L FKBP4 FLNA FN1 FOXS1 FRZB FSTL1 FTH1 GADD45GIP1 GALNT2 GAMT GAPDH GBP2 GEM GFPT1 GJA4 GJC1 GLUD1 GPAT2 GPI GPR20 GPR4 GPRC5C GPX3 GRINA GRK5 GUCY1A1 GUCY1A2 GUCY1B1 H2AJ HCFC1R1 HES4 HEY2 HEYL HIF1A HIGD1B HIGD2A HIP1 HLA-A HOPX HRC HSPB8 ID3 ID4 IDH2 IDH3G IFI27L2 IFITM2 IFITM3 IGFBP4 IGFBP7 IL34 ILK INAFM1 INPP4B IRAG1 ISG15 ISYNA1 ITGA1 ITGA4 ITGA7 ITGB1 ITM2C JAG1 KALRN KANK2 KCNE4 KCNJ8 KCNMB1 KCNS3 KIAA0040 KIRREL1 KLF9 KLHDC8B KLHL23 KRT18 LAMB2 LBH LDHA LDHB LGALS1 LGALS3BP LGI4 LGMN LHFPL6 LIMS1 LMNA LOXL2 LPP LRRC32 LURAP1L LZTS1 MAFK MAGED2 MAP1A MAP1B MAP2K1 MAP3K20 MAP3K7CL MAPRE2 MARCKS MCAM MDH1 MDH2 MEF2C MFGE8 MGP MGST3 MMP11 MOCS1 MPRIP MRPL32 MRPL34 MSRB3 MTHFD2 MYADM MYH11 MYH9 MYL6 MYL9 MYLK MYO1B NAB1 NAPA NBEAL1 NDRG2 NDUFA1 NDUFA13 NDUFA5 NDUFA6 NDUFAB1 NDUFB10 NDUFB2 NDUFS2 NDUFS7 NEURL1B NFASC NFATC4 NID1 NID2 NMD3 NOTCH3 NR2F2 NR4A1 NR4A2 NR4A3 NREP NRIP2 NT5DC2 NUTF2 OAZ2 OLFML2A OLFML2B OPTN OR51E1 OSBPL9 PABPC1 PAG1 PAK1 PARM1 PDE1A PDE3A PDE5A PDGFA PDGFRB PDLIM3 PDLIM7 PEAK1 PFN1 PGAM1 PGF PHLDA1 PHLDA2 PLAC9 PLCE1 PLEKHG2 PLEKHH3 PLXDC1 PMEPA1 POLD4 POR PPIA PPP1R12A PPP1R14A PPP2R1A PRKAR1A PRKG1 PRMT2IP PRRX1 PRSS23 PSMA5 PSMB6 PSMC3 PSMC4 PSMD2 PSMD8 PSME1 PSME2 PSMF1 PTGIR PTK2 PTMA PTMS PTP4A1 PTP4A3 RAB2A RAB31 RAB6B RAD23A RAN RAP1B RASD1 RASD2 RASGRP2 RASL12 RASSF1 RBPMS RBPMS2 RCAN2 REM1 RERG RGS16 RGS5 RHOA RHOC RHOQ RNF152 RNF24 RNF5 ROCK1 RSU1 S100A4 S1PR3 SDC2 SELENOK SEMA5A SEPTIN11 SEPTIN4 SEPTIN7 SEPTIN9 SERPINH1 SERPINI1 SGCA SGIP1 SH3BGRL SH3RF1 SKP1 SLC25A3 SLC25A5 SLC25A6 SLC7A2 SLC7A5 SLCO3A1 SLIT3 SMARCB1 SMOC2 SOD3 SORBS3 SORT1 SPARC SPECC1 SPTSSA SSRP1 SSTR2 STEAP4 STOM SUMO2 SUSD2 SYDE1 SYNM SYNPO2 SYTL2 TAGLN TBX2 TENT5A TESC TGFB1I1 THY1 TIMP1 TINAGL1 TLE1 TLN1 TMEM108 TMEM165 TMEM74B TNFRSF12A TNFRSF21 TNIP1 TNS1 TNS3 TOB1 TPI1 TPM1 TPM2 TPM4 TPPP3 TRAF4 TRIP6 TRPC6 TRPV2 TSPAN3 TUBA1A TUBA1B TUBA1C TUBB UACA UBA2 UBE2A UBE2D2 UBE2E1 UBE2E2 UGCG UQCRC1 UQCRH USP11 VASN VASP VCL VDAC2 VIM WDR1 WFDC1 XBP1 YWHAZ ZEB2 ZFHX3 ZMIZ1 ZNF331 ZNF503 ZYX

Column: 41467_2022_32627_MOESM6_ESM.xlsx-12_stromal_subsets-gene_name_SMC_2
Caption: PCA, UMAP, and Leiden clustering independently for further analysis. For these analyses, the first **3**  Supplementary Data 3
Genes (487): ACTA2 ACTB ACTG2 ACTN1 ADAMTS1 ADAMTS4 ADIRF AK1 AKAP1 AKAP12 AKAP6 ALDOA AMPH ANAPC11 ANAPC16 ANGPT1 ANGPTL1 ANGPTL4 ANO1 ANP32B ANXA6 AOC3 ARHGAP10 ARHGAP17 ARHGEF25 ARID5A ARID5B ASB2 ATF3 ATP1A2 ATP1B2 ATP5F1B ATP5F1D ATP5MC3 ATP5MJ ATP5MK ATP5PD ATPAF1 AVPR1A B3GNT2 BAG3 BCAM BCAS2 BCL3 BGN BRSK2 BTG1 BTG2 C11orf96 C12orf57 C12orf75 C1QTNF1 C1QTNF2 C8orf88 CABIN1 CACNA1H CALD1 CALM2 CALM3 CAMK2G CAMTA1 CAP2 CASQ2 CAV1 CAV2 CAVIN1 CAVIN3 CCDC107 CCDC3 CCND1 CCNH CCNI CD151 CD9 CDC42EP4 CDH6 CDKN1A CDS2 CEBPD CH25H CHCHD10 CHLSN CHURC1 CIRBP CKB CLMN CNBP CNN1 COBLL1 COX14 COX20 COX4I2 COX5B COX6A1 COX6C COX7A1 COX7A2 COX7B COX7C COX8A COXFA4 COXFA4L2 CPE CREM CRIP1 CRIP2 CRISPLD2 CRTAP CRYAB CSDC2 CSDE1 CSPG4 CSRNP1 CSRP1 CSRP2 CYC1 CYCS CYSTM1 DBNDD2 DEPP1 DMD DMPK DNAJC27 DNTTIP2 DSTN DTX3 DUSP26 DYNC1I1 EBF1 ECRG4 EDNRA EEF1A1 EEF1D EFHD1 EGR1 EHD2 EIF1 EIF1AY EIF1B EIF4A3 EIF4B ELL2 ELOC EMD ENO2 EOGT EPS8 ESD FAM162B FAU FBXO32 FCMR FDFT1 FHL1 FHL5 FILIP1 FKBP4 FKBP5 FLNA FN3K FOSL2 FOXS1 FRY FRZB FXYD1 GABARAP GABARAPL1 GADD45B GAMT GJA4 GPR20 GPRC5C GPX3 GSTP1 GUCY1A1 GUCY1B1 H2AJ H2AZ1 H4C3 HACD1 HADH HCFC1R1 HES4 HEY2 HEYL HMGN2 HNRNPH3 HRC HRH2 HSDL2 HSPB1 HSPB6 HSPB7 HSPB8 HSPE1 HYI IAH1 ID4 IER2 IGFBP5 IGFBP7 IL6 ILK IRAG1 IRF2BPL ISYNA1 ITGA7 ITGA8 ITIH3 ITPK1 JADE1 JAG1 JPH2 JUNB KANK2 KCNA5 KCNAB1 KCNMA1 KCNMB1 KIAA0040 KLF10 KLF2 KLF9 KLHL23 LBH LDB3 LDHA LDOC1 LGI4 LGR6 LITAF LMO4 LMOD1 LPP LTBP1 MAFF MAP1B MAP2 MAP3K20 MAP3K7CL MAPRE2 MAT2A MCAM MEF2C MEF2D MFGE8 MGST3 MICAL1 MICOS10 MIDN MLF2 MOB2 MRGPRF MRPL33 MRPS6 MSRB3 MT-ATP6 MT-ATP8 MT-CO1 MT-CO2 MT-CO3 MT-CYB MT-ND1 MT-ND2 MT-ND3 MT-ND4 MT-ND4L MT1A MT1E MT1M MT1X MT2A MTHFD2 MYC MYH11 MYL6 MYL9 MYLK MYO3A MYOCD MYOM1 NAMPT NBEAL1 NDRG2 NDUFA1 NDUFA5 NDUFB10 NDUFB7 NDUFB9 NDUFS2 NDUFV2 NET1 NEXN NFASC NFIL3 NGRN NIBAN1 NINJ1 NME4 NOL3 NOTCH3 NPM1 NPNT NR4A1 NR4A2 NR4A3 NRGN NRIP2 NTF3 NTN4 NTRK2 NTRK3 NUDC NUDT4 NUPR1 OAT OAZ1 OAZ2 ODC1 PABIR1 PALLD PARM1 PCBD1 PCP4L1 PCSK7 PDE1A PDE3A PDE5A PDGFA PDGFRB PDK4 PDLIM3 PDLIM5 PDLIM7 PEBP1 PGM5 PHLDA2 PHLDB2 PIP5K1B PJA2 PLAC9 PLCE1 PLN PLP2 PLS3 PNMA1 PNPLA2 PNRC1 POLR2I PPDPF PPM1L PPP1CB PPP1R12A PPP1R12B PPP1R14A PPP1R15A PRDX2 PRELP PRMT9 PTGIR PTMA PTP4A3 RAB20 RAB34 RAMP1 RASD1 RASGRP2 RASL11A RASL12 RASSF1 RBKS RBPMS2 RCAN2 RERG RERGL RGS16 RGS5 RHOB RND3 ROCK1 RPL10A RPL14 RPL21 RPL23A RPL24 RPL3 RPL36AL RPL37A RPL38 RPL41 RPL5 RPL7 RPL9 RPS14 RPS25 RPS27 RRAD S1PR3 SBDS SBSPON SELENBP1 SELENOK SELENOM SELENOW SEPTIN4 SERPINI1 SERTAD1 SGCA SH3BGRL SIVA1 SKP1 SLC22A3 SLC25A3 SLC25A4 SLC25A6 SLC38A11 SLC7A2 SLIT3 SMDT1 SMTN SNCG SOCS3 SOD1 SOD3 SORBS1 SORBS2 SORL1 SORT1 SPARCL1 SPEG SRL SRSF3 SRSF5 SUSD2 SUSD5 SYNE1 SYNE2 SYNGR2 SYNM SYNPO2 TAGLN TBC1D1 TBX2 TEAD3 TESC TGFB1I1 THBS1 THRA TINAGL1 TLN1 TMEM131L TMEM38B TMEM51 TMOD1 TNS1 TOB1 TOB2 TOMM7 TPM1 TPM2 TSC22D1 TTLL7 UBA2 UQCR10 UQCR11 UQCRB UQCRH USP2 UTRN VASN VDAC2 WDR1 WFDC1 XRCC6 YBX1 YBX3 YWHAQ ZBTB16 ZBTB38 ZEB2 ZFAND5 ZFHX3 ZFP36 ZFYVE21 ZNF331 ZNF503 ZNF703

Column: 41467_2022_32627_MOESM6_ESM.xlsx-8_myeloid_subsets-gene_name_Mono_FCGR3A
Caption: PCA, UMAP, and Leiden clustering independently for further analysis. For these analyses, the first **3**  Supplementary Data 3
Genes (492): ABI3 ABRACL ACAA1 ACAP2 ACTB ACTR3 ADA ADGRE1 ADGRE2 ADGRE5 ADISSP AGTRAP AHNAK AIF1 ALDH3B1 ALDOA ANP32B AP1M1 AP1S2 AP2A1 APBB1IP APOBEC3A APOBEC3G ARAP1 ARAP2 ARHGAP1 ARHGAP27 ARHGAP30 ARHGAP4 ARHGDIB ARHGEF1 ARL6IP4 ARL6IP5 ARPC1B ARPC2 ARPC3 ARPC5 ARRB1 ARRB2 ARRDC1 ASAH1 ATG3 ATM ATP5F1B ATP6V0C B2M BATF3 BID BIN2 BLVRA BRI3 BTK BTN3A2 C11orf21 C19orf38 C1orf162 C9orf72 C9orf78 CALCOCO2 CALHM2 CALHM6 CALM2 CALM3 CALML4 CAMK1 CAP1 CAPZA1 CAPZA2 CAPZB CARD16 CASP1 CCDC12 CCDC88C CCND3 CCNI CCT5 CD300A CD300C CD300LF CD37 CD47 CD48 CD52 CD68 CD79B CDC42 CDC42EP3 CDH23 CDK2AP1 CDKN1C CDKN2D CEACAM3 CEBPB CERT1 CFD CFP CHCHD10 CHST15 CHST2 CHST7 CHURC1 CIRBP CKB CLEC12A CLEC2B CLIP4 CMTM6 CNIH4 CNPPD1 CORO1A COTL1 COX6B1 COX7C CPPED1 CRIP1 CSF1R CSK CSTB CTSC CTSS CUX1 CX3CR1 CYFIP2 CYTH4 CYTIP DAZAP2 DCTN3 DECR1 DEDD2 DENND10 DOCK8 DOK2 DPEP2 DRAP1 DUSP6 EEF1A1 EEF1D EEF2 EIF3F EIF3H EIF4A2 EMP3 EPN1 ERICH1 EVI2B EVL FAM110A FAM32A FCER1G FCGR3A FCGR3B FCN1 FGD2 FGD3 FGL2 FGR FKBP1A FLI1 FLNA FOXP1 FTL FXYD5 GBP2 GBP4 GCH1 GDI2 GIMAP1 GIMAP2 GIMAP4 GIMAP7 GIMAP8 GMFG GMIP GNB2 GNG2 GNS GPBAR1 GPI GPSM3 GRK2 GRK6 GSTK1 H2AZ1 HBB HCK HCLS1 HES4 HHEX HIGD2A HK3 HLA-C HLA-E HMGN2 HMOX1 HSBP1 HSPA8 ICAM2 ICAM3 ICAM4 IFIT2 IFIT3 IFITM1 IFITM2 IFITM3 IKZF1 IMPDH1 IRF1 IRF2 ITGA4 ITGAL ITGB2 ITSN2 JPT1 KDM1B KLF2 KLF3 LAMTOR4 LCP1 LFNG LGALS9 LILRA1 LILRA2 LILRA5 LILRB1 LILRB2 LILRB3 LIMD2 LMO2 LNPEP LRRC25 LRRFIP1 LSM6 LST1 LTA4H LTB LY6E LYL1 LYN LYPD2 LYST M6PR MAFB MAP3K1 MAPKAPK3 MBD2 MIEN1 MIS18BP1 MKRN1 MPHOSPH8 MRPS18B MRPS35 MS4A7 MSN MT-ATP6 MT-ATP8 MT-CO2 MT-CYB MT2A MTPN MTSS1 MXD3 MYD88 MYL12B MYL6 MYO1F MYO1G MYOF NAA38 NAAA NACA NADK NAP1L1 NBEAL2 NBPF26 NCF2 NDUFB5 NDUFC1 NEURL1 NHERF1 NKTR NOP53 NOTCH2 OAS1 OAZ1 OGFR OSTF1 P2RX1 PABPC1 PAG1 PCGF5 PDLIM2 PDLIM5 PECAM1 PFDN5 PFN1 PGAM1 PGK1 PGLS PHF19 PHTF2 PIK3AP1 PILRA PKN1 PLAAT4 PLAC8 PLAGL2 PLCB2 PLXNB2 PMVK POLD4 POU2F2 PPDPF PPM1F PPM1N PPP1CA PRAM1 PRELID1 PRMT2IP PRR13 PSAP PSMA4 PSMB10 PSMB8 PSMB9 PSME1 PTGES3 PTP4A2 PTP4A3 PTPN18 PTPN6 PTPRC PYCARD RAB10 RAB24 RAB37 RAB8A RABGAP1L RAC2 RALB RAP1B RARA RASAL3 RASGRP2 RASGRP4 RASSF5 RBX1 RCSD1 RELT RGS18 RGS19 RHOA RHOB RHOC RHOF RHOG RIN3 RIPOR2 RNASET2 RNF141 RNF149 RNF213 RNH1 RNPEP RPL10 RPL12 RPL14 RPL36A RPL8 RPS19 RPS27 RPS4Y1 RPS6KA1 RRAS RSRP1 RXRA S100A11 S100A4 S100A6 S1PR4 SARAF SASH3 SCIMP SCLT1 SEC11A SECTM1 SELPLG SEPTIN9 SERP1 SERPINA1 SH2D3C SH3BGRL SH3BP1 SH3BP2 SHISA5 SIDT2 SIGLEC10 SKP1 SLC11A1 SLC24A4 SLC25A6 SLC2A6 SLC31A2 SLC44A2 SLC66A3 SLC7A7 SNAP29 SNX18 SNX2 SOD1 SP110 SPI1 SPN SRI SRSF5 SSH2 STK10 STK38 STX10 STXBP2 SUN2 SVIL SYF2 SYNGR2 SYTL1 TADA3 TAOK3 TBC1D10C TBC1D8 TBCB TBXAS1 TCF7L2 TCIRG1 TESC THEMIS2 TKT TLE4 TMBIM4 TMC6 TMEM134 TMEM154 TMPO TMSB4X TNFRSF14 TNFRSF1B TNFRSF8 TNFSF10 TPM3 TPPP3 TRAF3IP3 TRIM14 TRIR TSC22D3 TSPAN14 TSPAN32 TSPO TUBA1A TUT7 TXNIP UBE2J1 UBXN1 UCP2 UNC119 UNC13D UNC93B1 UQCRB UTRN VAMP5 VASP VCL VMP1 VPS29 VPS35 VSIR WARS1 WAS WASF2 WASHC4 WDR1 WDR11 WDR83OS WSB1 YBX1 YPEL2 YWHAB YWHAZ ZBTB7A ZDHHC1 ZNF106 ZNF217 ZNF703 ZNF706 ZYX

Column: 41467_2022_32627_MOESM6_ESM.xlsx-8_myeloid_subsets-gene_name_Mono_CD14
Caption: PCA, UMAP, and Leiden clustering independently for further analysis. For these analyses, the first **3**  Supplementary Data 3
Genes (492): ABTB1 ACAP2 ADA2 ADAM15 ADAR ADD3 ADISSP AGTPBP1 AGTRAP AHNAK AIF1 AKNA ALAS2 ALDH1A1 ALDOA ALKBH7 ANKRD13D ANKRD44 AP1S2 APAF1 APLP2 APOBR APOL3 APOL6 APRT ARAP1 ARHGAP27 ARHGAP30 ARHGAP45 ARHGAP9 ARHGEF1 ARID1A ARL6IP4 ARMH1 ARPC1B ARRB2 ASGR1 ATG16L2 ATP5F1D ATP5F1E ATP5MC2 ATP5ME ATP5MG ATP5MJ BIN2 BLVRB BRI3 BST1 BTF3 C11orf21 C19orf38 CAPN2 CAPNS1 CARD16 CARS2 CASP1 CASP4 CAST CCDC12 CCDC69 CCDC85B CCNL1 CCNY CCR1 CCR2 CD14 CD1D CD302 CD33 CD36 CD37 CD48 CD52 CDA CDC42EP3 CELF1 CFD CFP CHST15 CKAP4 CLEC12A CLEC4A CLEC7A CNBP CNPY3 COMMD6 COPS9 CORO1A COTL1 COX4I1 COX5B COX6B1 COX7C CPPED1 CRTAP CSF3R CSK CSTA CTSS CYBB CYP1B1 DAZAP2 DDT DDX17 DENND10 DGKZ DMXL2 DOCK8 DOK2 DPYD DUSP6 DYSF EEF1D EEF2 EGR1 EIF3E EIF3F EIF3G EIF3H EIF3K EIF3L EIF3M EIF4A1 EIF4EBP1 ELOB ERP29 EVI2A EVI2B FAM120A FAU FBXL5 FCN1 FGD3 FGL2 FGR FKBP15 FKBP8 FLI1 FLNA FMNL1 FOLR3 FOS FXYD5 FYB1 FYN G6PD GABARAP GAPDH GAS7 GCA GIMAP1 GIMAP4 GIMAP7 GIMAP8 GLRX GMFG GNAI2 GPBAR1 GPSM3 GRK2 GSTK1 GSTP1 HACD4 HBA1 HBA2 HBB HCST HDAC7 HEBP1 HHEX HIGD2A HK3 HLA-B HLA-F HRH2 HSD17B11 ICAM3 IER2 IFITM2 IFNGR2 IL17RA IMPDH1 INPPL1 IQGAP1 IRF1 IRF5 ITGAL ITGAM ITGB2 JAK2 JAML KCNE3 KCTD12 KIAA0930 KLF10 KLF13 LAMTOR1 LAMTOR4 LAT2 LCP1 LENG8 LGALS2 LILRA2 LILRB3 LIMD2 LMO2 LRP1 LRRC25 LRRK2 LSM10 LSP1 LST1 LTA4H LTB4R LUC7L3 LY6E LY86 LYST LYZ MAP3K1 MAP3K11 MAP3K3 MEF2C MEGF9 METTL9 MGST1 MKRN1 MLXIP MNDA MPEG1 MRPL33 MSN MSRB1 MT-ND1 MT-ND2 MT-ND3 MT-ND4 MTARC1 MTMR11 MYO1F MYO1G NAA38 NACA NACC2 NADK NAGK NAIP NBPF26 NCF1 NCF2 NDUFA1 NDUFA3 NDUFB1 NFAM1 NFE2 NHSL2 NICOL1 NIN NLRP1 NLRP12 NOP10 NOP53 NOTCH2 NRGN NRROS NSA2 NUP214 OAS1 OAZ1 OGFR OGFRL1 OSCAR OST4 PABPC1 PADI4 PCBP2 PDLIM2 PECAM1 PET100 PFDN5 PGD PGLS PIK3CD PILRA PKN1 PLBD1 PLCB2 PLEC PLEKHO1 PLP2 PLXNB2 PNISR PNPLA2 POLE4 POLR1D POLR2L POU2F2 PPM1M PPP1R9B PRAM1 PRKCB PRKCD PRR13 PSMB10 PSMB8 PSMB9 PSTPIP1 PTPN6 PXN PYCARD PYGL RAB11FIP1 RAB24 RAB27A RAB32 RAB3D RAB5IF RAC2 RACK1 RASGRP2 RASGRP4 RASSF2 RBIS RBP7 RCSD1 RESF1 RETN RGS14 RGS19 RHOG RIPOR2 RNASEK RNF166 RNF213 RNPEPL1 RPL11 RPL12 RPL13 RPL14 RPL17 RPL18 RPL18A RPL19 RPL21 RPL22 RPL23 RPL24 RPL26 RPL28 RPL29 RPL30 RPL31 RPL32 RPL34 RPL35A RPL36 RPL36A RPL37 RPL37A RPL38 RPL39 RPL41 RPL5 RPL6 RPL7 RPL7A RPL9 RPLP1 RPLP2 RPS11 RPS12 RPS13 RPS14 RPS15 RPS15A RPS17 RPS21 RPS24 RPS26 RPS27 RPS27A RPS28 RPS29 RPS3 RPS3A RPS4Y1 RPS7 RPS8 RPS9 RSRP1 RXRA S100A12 S100A4 S100A6 S100A8 S100A9 S1PR4 SAMHD1 SASH3 SAT2 SCAND1 SEC11A SELENOH SELL SERF2 SERP1 SF1 SF3B5 SH3BGRL3 SH3KBP1 SLC24A4 SLC25A6 SLC7A7 SMARCD3 SMCHD1 SMDT1 SMIM26 SNX27 SON SORL1 SP1 SP110 SPI1 STAT2 STAT6 STK38 STMP1 STX10 STXBP2 SULT1A1 SUN2 SYF2 SYK TALDO1 TCF25 TCIRG1 TGFB1 TGOLN2 TKT TLN1 TMA7 TMEM154 TMEM176A TMEM176B TMEM205 TMEM219 TMEM258 TMEM91 TMSB10 TNFAIP2 TNFSF10 TNFSF13B TOMM7 TRAF3IP3 TRAPPC5 TRIM56 TRIR TRMT1 TSPO TUBA1A TXNIP TYMP TYROBP UBA52 UBR4 UBXN11 UQCR10 UQCR11 UQCRB UQCRQ USP15 USP3 VAMP2 VCAN VNN2 VPS28 VSIR VSTM1 WAS WASF2 WDR83OS XAF1 YPEL3 ZBED11 ZDHHC1 ZDHHC7 ZFP36L2 ZNF106 ZNF385A ZNF467 ZNF524 ZYX
